Paper: PMC11513810
Source: Rummagene, which extracts columns of genes from supplementary tables. Genes are given as human symbols even where the study used another organism, and not in the table's order.

Column: mmc3.xlsx-Table_S2-Unnamed_7
Genes (153): NEUROG1, CACNA2D2, TBX1, SH3PXD2A, OTX1, EMX1, PRDM16, POU4F2, CHRM3, PPP1R13L, OXCT2, HOXB4, SKAP2, NRXN2, TBR1, SRCIN1, PDE4DIP, FOXL1, TMEM176B, DSC3, NKX2-2, ZNF678, CR1, CPAMD8, ADARB2, CNPY1, CTNNA2, ACTA1, OTX2, SOX14, PRRX1, NEFH, PAX6, FOXD2, ULBP1, SIM2, PAX3, H4C9, TCF20, ANKRD35, BCL2L11, C5orf52, GPRC5C, GPR158, PTGER4, ZNF329, H3C12, PDE4A, CRMP1, BARHL2, TCF24, TFAP2B, SIX1, SIM1, TOX2, NR2E1, GABRA2, PTPRU, PLXNB2, ITGB4, VSTM2A, GLI3, PAX9, REC8, HOXA9, HOXA10, SNTG1, SHOX2, SKI, FGF18, PIK3R5, B3GNT6, OPLAH, ECT2L, TNK1, LHX4, LRGUK, SSTR1, H2BC12, OR2L13, DUOX1, ARHGEF4, AKAP12, FOXD4L1, MAP2, TLX3, MMP23B, ZNF529, LHX6, MGARP, NR2F1, EPOR, ZNF804B, NRN1, HOXA7, CSMD3, AVPR1A, KCNS1, CMTM1, ZIC1, FOXD3, IRX1, C6orf132, ZNF491, CRHR2, HOXD8, ABCB1, ZNF497, HSF4, ARHGAP45, RSPO2, GALR1, ZSCAN31, KCNA1, FBXL8, DPYS, ITPKB, SLC35F3, CDT1, SKOR1, LBX2, RNF207, SLC9A3, VSX2, PCDHGA9, PKNOX2, DMRTA2, NXPH1, HOPX, MIB2, TAL1, IFFO1, PAX8, TBX2, CDO1, SLC12A7, TLR5, FOXD4, KCNJ12, EPO, ACOXL, DLX1, LRRTM1, WNT7B, VSX1, ZAR1, SDCCAG8, ZNF625, SYNE1, PRDM14, RNF220, LMNTD2, BICDL2

Column: mmc3.xlsx-Table_S2-Unnamed_8
Genes (35): SLC9A3, LGALS7B, CADPS2, TLX3, SIM1, IRX5, SEPSECS, RGS7, GJB6, HOXA1, LY6E, CIRSR, DMRTA2, HOXB13, SIX2, SOCS3, KCNJ12, ZBP1, GEM, ONECUT1, PRAC1, PHOX2B, NSD1, ATXN10, SOX17, OTX1, ZNF322, CDC42EP3, HOXD11, IRX6, DLX1, WDR11, GSX2, ARL8B, RIN2
